Paper: PMC5610811
Gene lists read by software from the paper's tables and supplementary files (Rummagene). Names were converted to human gene symbols, whatever the organism studied; row order is not kept.

Column: mv-v23-649.nxml--Gene
Caption: Demographic and clinical features of the enrolled patients are summarized in **Table 3**  Demographics and clinical features of patients suspected with Leber congenital amaurosisCRXGUCY2DNMNAT1CEP290RPGRIP1
Genes (5): CRX, RPGRIP1, NMNAT1, CEP290, GUCY2D
